Source: Rummagene, which extracts columns of genes from supplementary tables. Genes are given as human symbols even where the study used another organism, and not in the table's order.

Genes (9): CNP, DCX, EOMES, GFAP, HOPX, MBP, MCM2, SLC12A2, SOX2
Column: mmc1.pdf-1-Antigen; mmc2.pdf-17-Antigen
Caption: NSCs at E15, P3, and the adult stage at higher levels than Kcc2 mRNA (**Figure S1**)  Document S1. Figures S1–S5 and Tables S1 and S2

Paper: PMC10362507
